Paper: PMC12405908
Gene lists read by software from the paper's tables and supplementary files (Rummagene). Names were converted to human gene symbols, whatever the organism studied; row order is not kept.

Column: mmc1.docx-2-Gene_symbol
Genes (5): BCL2A1, CD36, FASN, GAPDH, SCD
